Paper: PMC11881710
Source: Rummagene, which extracts columns of genes from supplementary tables. Genes are given as human symbols even where the study used another organism, and not in the table's order.

Column: NRR-20-3273_Suppl2.pdf-1-CXCL
Genes (5): IL2, TNFSF12, PTN, MIF, NAMPT

Column: NRR-20-3273_Suppl2.pdf-4-EGF
Genes (6): MIF, TNFSF12, EGF, CRYGC, NAMPT, VEGFA

Column: NRR-20-3273_Suppl2.pdf-8-MIF
Genes (8): NAMPT, IL2, PTN, MIF, GRN, CRYGC, PSAP, ENHO

Column: NRR-20-3273_Suppl2.pdf-14-CCL; NRR-20-3273_Suppl4.pdf-18-CCL
Genes (5): IL2, OSM, TNF, CRYGC, MIF

Column: NRR-20-3273_Suppl2.pdf-15-TNF
Genes (6): PROS1, TNF, PSAP, TNFSF12, GRN, NAMPT

Column: NRR-20-3273_Suppl2.pdf-17-MIF
Genes (5): MIF, TNF, TNFSF11, OSM, IL2

Column: NRR-20-3273_Suppl2.pdf-22-SEMA3
Genes (6): CRYGC, MIF, VEGFA, EGF, GRN, PSAP

Column: NRR-20-3273_Suppl2.pdf-28-CCL
Genes (6): IL2, PTN, GRN, MIF, CRYGC, SPP1

Column: NRR-20-3273_Suppl2.pdf-29-GALECTIN
Genes (5): CRYGC, MIF, PROS1, IL2, PSAP

Column: NRR-20-3273_Suppl2.pdf-30-IL2; NRR-20-3273_Suppl3.pdf-15-VISFATIN
Genes (5): NAMPT, EGF, VEGFA, GRN, PSAP

Column: NRR-20-3273_Suppl3.pdf-4-PTN
Genes (6): GRN, CALCR, KIT, PROS1, RNASE2, PTN

Column: NRR-20-3273_Suppl3.pdf-7-PDGF
Genes (5): TNFSF11, MIF, TNFSF12, CRYGC, VEGFA

Column: NRR-20-3273_Suppl3.pdf-10-SEMA3
Genes (5): PSAP, GRN, ENHO, PROS1, EGF

Column: NRR-20-3273_Suppl3.pdf-11-EGF
Genes (6): CRYGC, NAMPT, MIF, SPP1, EGF, PTN

Column: NRR-20-3273_Suppl3.pdf-12-PTN
Genes (5): CRYGC, PTN, GRN, PSAP, PROS1

Column: NRR-20-3273_Suppl3.pdf-14-OSM
Genes (5): NAMPT, IL1A, SPP1, TNF, OSM

Column: NRR-20-3273_Suppl3.pdf-16-VEGF
Genes (6): CRYGC, MIF, SPP1, VEGFA, IL2, NAMPT

Column: NRR-20-3273_Suppl3.pdf-17-VISFATIN
Genes (7): NAMPT, CRYGC, VEGFA, PSAP, KIT, GRN, ENHO

Column: NRR-20-3273_Suppl3.pdf-18-CCL; NRR-20-3273_Suppl3.pdf-21-CCL; NRR-20-3273_Suppl3.pdf-41-CCL
Genes (5): MIF, CRYGC, IL2, IL1A, OSM

Column: NRR-20-3273_Suppl3.pdf-25-CXCL
Genes (5): IL2, IL6, OSM, IL1A, MIF

Column: NRR-20-3273_Suppl3.pdf-28-CCL
Genes (5): SPP1, CRYGC, MIF, IL2, PSAP

Column: NRR-20-3273_Suppl3.pdf-33-GAS
Genes (5): GRN, PROS1, PSAP, EGF, VEGFA

Column: NRR-20-3273_Suppl3.pdf-34-VEGF
Genes (6): LIFR, CRYGC, SPP1, MIF, NAMPT, VEGFA

Column: NRR-20-3273_Suppl3.pdf-40-SEMA3
Genes (5): GRN, PROS1, CRYGC, CALCR, PSAP

Column: NRR-20-3273_Suppl3.pdf-44-MIF
Genes (5): GRN, IL1A, SPP1, IL2, MIF

Column: NRR-20-3273_Suppl3.pdf-49-PTN; NRR-20-3273_Suppl4.pdf-39-PTN
Genes (5): PTN, PSAP, ENHO, GRN, PROS1

Column: NRR-20-3273_Suppl4.pdf-1-PDGF
Genes (5): CRYGC, SPP1, TNFSF12, MIF, NAMPT

Column: NRR-20-3273_Suppl4.pdf-3-PTN
Genes (5): KIT, GRN, RNASE2, PTN, PROS1

Column: NRR-20-3273_Suppl4.pdf-4-PROS
Genes (5): EGF, PROS1, MIF, CRYGC, PSAP

Column: NRR-20-3273_Suppl4.pdf-10-CCL; NRR-20-3273_Suppl4.pdf-11-MIF
Genes (5): SPP1, PSAP, MIF, GRN, CRYGC

Column: NRR-20-3273_Suppl4.pdf-12-CCL; NRR-20-3273_Suppl4.pdf-15-CCL
Genes (6): OSM, CRYGC, SPP1, IL2, TNFSF12, MIF

Column: NRR-20-3273_Suppl4.pdf-19-TNF
Genes (5): TNFSF11, SPP1, TNF, NAMPT, TNFSF12

Column: NRR-20-3273_Suppl4.pdf-20-GAS
Genes (5): MIF, GRN, PROS1, CRYGC, PSAP

Column: NRR-20-3273_Suppl4.pdf-21-MIF
Genes (5): GRN, MIF, SPP1, EGF, PSAP

Column: NRR-20-3273_Suppl4.pdf-23-CXCL
Genes (5): TNFSF12, TNFSF11, SPP1, NAMPT, MIF

Column: NRR-20-3273_Suppl4.pdf-26-PTN
Genes (5): PTN, EGF, GRN, PROS1, PSAP

Column: NRR-20-3273_Suppl4.pdf-28-MK
Genes (5): KIT, PSAP, PROS1, EGF, GRN

Column: NRR-20-3273_Suppl4.pdf-29-EGF
Genes (5): SPP1, EGF, CRYGC, MIF, TNFSF12

Column: NRR-20-3273_Suppl4.pdf-33-CCL
Genes (5): IL2, MIF, CRYGC, OSM, TNFSF12

Column: NRR-20-3273_Suppl4.pdf-36-MIF
Genes (6): SPP1, EGF, GRN, PSAP, MIF, IL2

Column: NRR-20-3273_Suppl5.pdf-29-GRN
Genes (5): CRYGC, PSAP, MIF, IL2, TNF
